Gene lists read by software from the paper's tables and supplementary files (Rummagene). Names were converted to human gene symbols, whatever the organism studied; row order is not kept.

Genes (11): ATP5PF, F9, MAMLD1, F11, F7, F5, F10, F3, F2, F8, F12
Column: oncotarget-06-35433.nxml--Female_parent
Caption: The experimental population was constructed by randomly mating **1**  Origins and codes of wild grass carp parentsF1F2F3F4F5F6F7F8F9F10F11F12F13F14F15F16F17F18F19

Paper: PMC4742116
